Paper: PMC7281129
Gene lists read by software from the paper's tables and supplementary files (Rummagene). Names were converted to human gene symbols, whatever the organism studied; row order is not kept.

Column: cancers-12-01101.nxml--Gene_Name
Caption: which can be of relevance for treatment decision, were reported as P/LP germline variants (**Table 1**)  Pathogenic and likely pathogenic germline variants reportedBRCA2POLEClass 4FANCIWRNCDKN2ABAP1PALB2RAD54B
Genes (8): PALB2, BAP1, FANCI, POLE, WRN, BRCA2, CDKN2A, RAD54B
